Paper: PMC3859157
Gene lists read by software from the paper's tables and supplementary files (Rummagene). Names were converted to human gene symbols, whatever the organism studied; row order is not kept.

Column: BMRI2013-283635.nxml--Protein
Genes (21): SPP1 BIRC5 PTEN AZGP1 HPN EZH2 AR MT-CO2 BCL2 FOLH1 MYC NKX3-1 PSCA SETD2 TERT MMP9 GOLM1 CRISP3 ANXA3 SLC16A7 KLK4
